Paper: PMC4691076
Source: Rummagene, which extracts columns of genes from supplementary tables. Genes are given as human symbols even where the study used another organism, and not in the table's order.

Column: ijms-16-26129-s001.xls-Table_S1-Unnamed_4
Caption: Click here for additional data file
Genes (21): DDR2 MAP2K1 PIK3CA ALK ERBB4 FBXW7 CTNNB1 EGFR SMAD4 ERBB2 KRAS PTEN NRAS MET STK11 TP53 FGFR3 AKT1 BRAF FGFR1 FGFR2

Column: ijms-16-26129-s001.xls-Table_S2-Unnamed_2
Caption: Click here for additional data file
Genes (14): PTEN MET ERBB2 STK11 DDR2 ALK CTNNB1 SMAD4 FGFR3 ERBB4 EGFR NOTCH1 TP53 KRAS

Column: ijms-16-26129-s001.xls-Table_S3-Unnamed_2
Caption: Click here for additional data file
Genes (8): TP53 NOTCH1 KRAS MET STK11 PTEN EGFR FGFR3

Column: ijms-16-26129-s001.xls-Table_S4-Unnamed_3
Caption: Click here for additional data file
Genes (12): STK11 SMAD4 CTNNB1 ERBB4 DDR2 ALK TP53 EGFR FGFR3 KRAS NOTCH1 MET
